Paper: PMC6238788
Gene lists read by software from the paper's tables and supplementary files (Rummagene). Names were converted to human gene symbols, whatever the organism studied; row order is not kept.

Column: OJVR-83-1068.nxml--Sample
Caption: Using a BLAST search, sequences were compared with published sequences in the NCBI GenBank (**Table 2**)  Comparison of test sequences with those from the GenBankMRT3AMRT08MRT60AMRT61MRT66MRT76MRT77MRT78MRT47MRT48MRT49
Genes (6): CEP104 FERRY3 GPT2 GRIA1 RUSC2 SLC6A17
